Gene lists read by software from the paper's tables and supplementary files (Rummagene). Names were converted to human gene symbols, whatever the organism studied; row order is not kept.

Genes (19): IFNAR1, POLRMT, SCRN1, SCGB2B2, KLHDC7B, TCF4, TAAR5, ELF2, FLI1, OVGP1, STC1, CCT5, FRMD1, LIMD1, MCTP2, PRRX1, VNN2, ABCG1, ECI2
Column: 12864_2020_7222_MOESM5_ESM.xlsx-Sheet1-Unnamed_4
Caption: sequences can be enriched in regulatory region to play roles in gene expression regulation [2**5**]  S5. Simple repeats identified in core promoter region

Genes (2487): ATP8A1, MUC12, LYZL2, TCN2, C1orf226, UTP14C, RGS4, OR8B2, TTC21A, PRRC2B, RPSA, GCA, SLC4A11, SMIM21, ZNF100, TUBAL3, OR8D2, NDUFB8, HNRNPCL3, OR6X1, MSH2, ABHD11, DNASE2B, ENKUR, MYO1F, CLCN6, CENPS, CCNT2, MATN4, SLC25A12, TRIML1, CAMK2A, GPX7, ULBP1, IFNA8, GRAMD1C, GCNT2, UXT, MOBP, ZNF154, PLIN4, ZNF263, MAGOH, SCPEP1, RNF7, C5orf22, CDC25B, NFATC2, ADAR, GLRX2, PCNT, VPREB3, RPL37, RNFT1, MED11, POTEH, OR51M1, TM4SF4, GPHRB, ENDOD1, CUL4B, ATP6V1E1, ZNF658, SLC35G6, TNFRSF17, FSHR, MORF4L1, MBOAT2, FXYD2, RIPK2, UPK1A, NAA11, CDK19, TARS1, SUN1, SUSD2, NFKB2, TOX2, FGF5, UNG, KCNK2, PHF2, FOS, EPS15, ZNF317, BPIFB6, IGFALS, SIGLEC5, RAB40B, COPS2, CRTAM, PSG6, EXOC4, SLC18B1, CAND2, ABCB8, TECTB, C3orf52, CD320, OR2T1, DNAI4, SPAG5, SEC14L3, AQP3, RPL23, SAMTOR, RPS19, ADAM17, AP2A1, BRF1, NDUFB6, MTMR11, CRISP2, OR1N2, CYP2A13, APIP, RNASEH1, PPAT, MED19, PIGBOS1, TSEN34, DGCR2, PCP2, POLR1D, TPM1, PNLIPRP1, RGPD4, MLLT3, DENND1C, RRP36, KRT77, TSGA10, RTP4, ST6GAL1, OTOP1, PCDHGB6, PDE6D, C21orf58, ZNF555, CEP128, AADACL3, OTOF, ACAT2, IL37, PARP9, PRKRA, SLC14A2, OR10Q1, USP39, UBASH3A, SLC35D4, CD37, MYSM1, TRIM8, PPID, TTBK2, VSX2, RPS6KA1, KRT18, GALNT15, BCKDHA, PRPF4, OVCH2, PGPEP1, SH2D3C, VAV2, KRTAP19-7, UHMK1, KLHL6, C1GALT1C1L, LOC728392, RHOD, MASP2, KRT17, PDIA2, TMEM240, AKAIN1, ZNF446, NBEA, SYCE1L, TRPM2, C1orf52, SPATS2L, INSC, CENPE, TMEM17, ANKRD30BL, VPS41, KRTAP11-1, MYBBP1A, OR8B4, FUCA1, TNFRSF6B, TTC32, MIA2, PDE4DIP, ONECUT1, COG2, C16orf90, PDCD5, KIRREL3, ADGRV1, CCL21, TUBA3D, KRTAP2-1, ERBB3, NGFR, TMEM170A, KCNC3, GH1, CEP350, XCL2, CCDC9B, SGK2, PUSL1, ALDH8A1, ZNF596, TEX29, TMEM39A, TIPRL, CHL1, FGL2, DYNLRB2, RNF212, OR6N1, NCR1, SDC4, GOLGA6L2, PRIM1, ZC2HC1B, PTGDR, GLIPR1L1, ENTPD6, ELF1, KIAA1328, ABHD5, CHCHD5, GOSR2, LILRB1, TUBA4A, CXCL17, KRT10, TBCK, H1-10, CD59, CGB5, ZNF257, NVL, EAPP, TRAK1, ADAMTSL1, TGFA, AKR1B10, KRTAP2-3, TMEM161A, CHCHD3, LIPM, TXK, NUSAP1, KRTAP4-6, TNPO1, AKR7A3, CYB5A, CLEC1B, KRTAP10-1, ZNG1B, MGMT, CERT1, PRKAA2, FCGBP, ABCF3, TRIM58, CLIC5, TRPV4, OR2AG1, CST9, GTF3C5, LHFPL3, SYNE3, RUSC1, BOLL, ARHGAP45, MBOAT1, FSTL1, TBC1D32, SERPINA9, ITGAD, PTAR1, AGFG2, TAS2R31, OR14C36, MYLK3, C8orf33, VN1R5, QTGAL, ADAT2, PSG5, GAP43, TOMM20, H1-2, STK32C, XRCC2, MRPL42, DPM1, SRP72, SLC47A1, LIME1, TSHB, RUNDC1, OR4D1, CLPS, TAS2R43, CELF2, PSMD6, SCO2, TOX, TTF1, HJURP, GGA3, MFAP1, GATB, PINLYP, HIKESHI, TIPE3, POLL, ARHGAP9, MSX2, LRRC31, LOX, FDFT1, KDELR3, RSL24D1, SP8, CHPF, TMED8, MRPS9, MYG1, ITGA10, IQSEC3, LNPEP, ZNF135, PKN1, NIBAN3, TEX46, DDX43, HPS3, SVIP, CAPNS2, YKT6, DRD4, THOC1, FCAR, TDRD9, TMEM131, TMEM59, TIMCC, UNC80, MMAB, TMEM42, SOFU1, FCRL4, LIPH, WBP1, POLR3D, ACRV1, PRSS56, AK5, NKIRAS2, MYOD1, KRT84, GPR26, ABCB5, ALOXE3, RAD21, CHD4, RFX6, ZNF175, ZDHHC12, LEP, C18orf21, SLC35G4, TRPM4, AK3, ALG5, RUVBL1, KRTAP10-2, DCN, ZNF267, CST4, IDI1, PTPN2, KIF22, AGAP5, IFNE, CD33, PCDHB12, TMEM45B, TMPRSS3, PTBP1, TMEM178A, NEMP1, UBE2K, MRPL17, ZNF730, RNASE11, BACC1, NNAT, HSPA12A, TRAPPC1, CBY2, HEMGN, OR1J1, ADAM30, UTP18, C2orf76, BLTP1, C3orf38, ZNF721, AREL1, C11orf21, MAP4K4, DMD, SNRNP48, GNPTAB, GRHPR, CFP, ATOX1, MALSU1, EIF4E2, CUL3, GPR158, UHRF1, GTPBP1, TTC4, PRDM6, ATP5MC2, GRM5, TRMT11, TEF, AGPS, SPATA31A1, HDGFL1, OR5I1, CD63, HSPA6, MAU2, NADSYN1, MLST8, GUK1, RBM24, GYS1, CLPB, UBXN7, CAVIN4, KRTAP5-3, CTSE, TAS2R3, NDUFB4, ERP29, RFPL3, IZUMO1R, HRG, ZNF423, OPN1SW, CISD2, RPL14, CRIM1, BTNL3, NUDCD1, DYSF, DOCK9, P2RX2, BAIAP2L1, C12orf71, NOS3, SUMO1, S100A1, RPS27L, OR1N1, RASD1, SMC5, COLQ, MEX3A, GCNT4, IZUMO2, KRTAP3-1, CUX1, VN1R2, DPPA5, TMEM254, UBE2NL, SPATA31F3, GGCX, SPACA7, PACC1, MAX, EDEM2, SHMT2, PUS10, API5, HEPN1, RGR, CNIH4, SLAMF8, MAP2K3, COMT, SPACA3, OR8J1, CYP3A5, ZNF90, FDX2, WFDC8, RAB11A, ATP2C1, TARBP1, FBXO15, TRMO, CFAP96, RSPO2, TUBB2A, CPSF2, ADM2, OVCA2, FBXO7, DROSHA, GMFG, POGLUT1, LRSAM1, WLS, DLX6, PHACTR4, H2AC4, VPS13A, ZNF396, USP50, LRP12, LSP1, LYSMD1, ATR, TFF1, ZSCAN5B, CHRNA10, MRPS15, PP2D1, UTP25, MRPS11, AADACL4, IZUMO4, TLE5, CCR4, ENOSF1, RETREG2, POLR2E, APOL4, CACNA1E, WDR5, SPX, SLC24A2, NEIL3, GARIN5A, HIGD2A, LALBA, PPA2, DNAH11, SRPRA, OR4X1, ARPP19, EVL, PTCH1, ASB17, CNGB3, MCU, MRTO4, HIF3A, CACNG1, NOX4, PCDHGB7, UBAC2, H2BW1, MRPS2, RGPD2, ACADVL, KIAA1586, LMTK1, IGFLR1, TSTD3P, PLEKHH2, TPD52L2, LGALS9, SEC13, IFFO1, PTCH2, SNORC, CRYBA1, SRP14, DCP1B, C9orf57, PPIAL4G, NR1D2, ARFIP2, HID1, ASCL2, PDE6G, INSL6, TRPM3, DSE, ITGAE, GRHL1, DNTTIP1, ZNF417, RNPS1, TPH2, PNLIPRP3, KRTAP6-3, CWH43, RBM25, LRRC43, H2AC17, CGB1, TSTD1, IQCB1, GGTLC2, PODN, FAM90A1, CELF3, TSLIG3C, KIAA1549L, FKBP3, LSM1, ADH7, CDH23, GINS2, AKR7L, COL3A1, ADAM18, CCKAR, PLAAT2, FITM2, IZUMO3, PEX1, CHMP1B, OR5AR1, TARM1, DOLPP1, ORC6, TATDN3, ZNF714, RWDD3, SUPT4H1, PATE4, IHH, AMZ2, PRKRIP1, SLC12A7, SLC22A31, TTC22, CATSPER1, CACNA2D3, H2AC6, STK24, CLEC4D, SPIRE2, LZTFL1, ABCB9, CYP2A6, KLHL38, MED31, EVX2, DMAC1, KRT72, GK, FAM170B, CATIP, SLC35F3, POLR2J3, OR5B3, DEGS2, JAGN1, C22orf15, CC2D2B, GPATCH4, WDFY1, EBNA1BP2, LRIT1, ACTN3, PATE3, DEFB127, FOSL2, UCMA, OR7A17, IGF2, SELENOK, WDR90, ALG10B, GSTCD, OCM, LILRA4, KPLCE, COQ4, FCN2, PTPN1, DEFB1, PSTPIP2, TJP2, CREM, PDIA4, HAUS5, HBD, CALM3, OR6C1, DIPK2B, SRL, KRTAP12-1, ATM, DAZAP2, OR4C3, ATOH1, TPI1, FAH, PHACTR1, MTHFS, ANGPTL3, CYTL1, WDR4, MMP12, ZNF589, AKR7A2, SGSM1, GAREM1, SPATA31A6, CENPX, BAGE, CNPPD1, SACM1L, PRRX1, SOX5, SKOR1, IGFL3, RYR1, CHRNA1, UTS2R, STMND1, NOD2, SIGLEC15, LIMCH1, IFNGR1, MOS, ADK, OR51G1, RAD18, CST7, CRB2, PDE1A, SLC1A6, CIBAR2, SLCO6A1, TOMM34, SEMA3B, ALG14, CYP4A22, FAM13C, MRPS31, EFNA1, CNIH1, PTK6, COX16, CISD1, TM4SF1, POU1F1, GDNF, COQ7, RXYLT1, BDNF, HSP90B1, SULT1A1, HOXC6, PSMB7, TUBB8, DHRS4L2, BTN3A2, SCGB1C2, COQ6, PRDX3, GEMIN2, PLOD1, CPLX4, ABCD4, INHA, TRIP11, NPVF, PSMD7, RPS3A, MED20, CSTF2T, KRTAP4-12, SAXO2, OR2F2, KHDC1L, ASNSD1, CFAP46, EIF4E, IGFL2, FAM162A, BIN3, SLC15A2, CDRT15L2, TCL1A, TNFRSF4, CEACAM18, GPR161, ACTRT2, CENPM, TUBB4B, AIG1, MRPS12, ZNF43, CTNNA2, USP20, PYGL, RAB24, CYP27C1, CHMP3, NPHS1, NEFM, TFB1M, MTUS1, PABIR1, OR2T34, NOL11, SERPINB8, OR1L8, OR5P2, GZMM, ADAMTS19, SYT14, LIMS2, SLCO4C1, LRRC70, LUZP2, DIS3L, ROS1, MYCT1, KRTAP1-5, CGGBP1, RARS1, ELF2, HEBP2, GINS3, GK2, ZNF324B, MOV10L1, SYCP3, RPS11, CIDEC, SIMC1, RPRD1A, SERINC5, STAG2, S100A7, KRT79, FSD1L, DCAF4L1, OR6B3, CCDC66, TMEM213, RITA1, C17orf107, RPL9, DHDDS, FABP2, AGBL1, KRTAP5-9, ARPC2, RAB5IF, OR10A2, AP4S1, WDR48, OR51F1, NGRN, ITIH2, TRIM64B, NDUFAF8, SYT15, FKBP9, AGRN, TMEM207, ATXN3, DEFB132, PSMC2, KRTAP10-7, EPHA7, HACD1, PEX14, OR2B6, TRDN, PDE4D, SEMG2, IPO11, OR4A16, CXCR5, LHX3, COMMD4, PTGR1, XRN1, FAM32A, MRPS10, TAS1R3, AHCY, UFL1, KATNAL2, NBPF8, PBOV1, NT5C1A, TAS1R2, KLRC2, DYNAP, DAPL1, ABHD18, TMEM176B, FCGR2A, TTC5, APOBEC1, SLC50A1, PAAF1, OR5M10, DPH3, ZDHHC1, NEURL2, UBAP1, NCAPG, SLC13A5, SPATA17, MAP1S, ABLIM1, OR2S2, LAPTM4B, MAGEB1, SNX1, LMAN2L, OR1A2, FUOM, MAPK15, SMIM43, CIMAP3, VSTM5, EXOSC5, DYNC1LI1, MSMB, MPC2, SIT1, SLC12A6, NLN, RAB3C, E2F4, PEX3, TAF9, KARS1, MCTP2, OR4K14, UBA6, MT1F, SNAPC1, POU2AF1, C3orf18, AMN, TGIF2LX, WNT8A, ACER1, MILR1, RBM7, ATF6, DEF8, STMP1, CFAP95, C1QTNF6, GABRB3, ALDH9A1, OR8U3, DYNLT2B, OXCT2, IFNA17, MRGPRG, TYW1, KANK2, RPL10A, YIPF2, RPL10L, RUFY2, CPED1, OVGP1, SPACA9, SYCE1, KRTAP10-3, MYCBPAP, OR10H2, TPP1, RBP4, SLC38A8, SUGCT, OR7G3, C6orf58, YME1L1, OR2AT4, NKX2-1, MORC3, RIT2, MED8, XBP1, ZNF141, RLN1, IPO7, NCS1, HES7, IFNAR1, OR5H6, MARK3, HMGA1, STON1-GTF2A1L, PML, LGR6, CELA3A, ANK1, BBS2, ESF1, C18orf54, AKR1B15, SPTBN2, KIR2DL1, PLEKHG6, FGFR4, ASAH2B, EPHA5, PTBP2, YARS2, FAT3, RGMA, CYB5B, ZNF705A, TRIM35, KRT39, APPL2, KCTD17, ZC3H3, DOCK1, UBE3A, SLC4A2, PGC, PSG4, PEX11B, SNX15, INTS8, MBIP, RBP1, SERPINB7, LILRB5, SRRD, OR2T8, OR10A6, ERCC1, TECTA, TNFSF15, LRCH1, OMP, TAF1, HES2, RABGAP1L, ACTN1, SNU13, CFAP418, STPG3, PSMF1, POLRMT, HBS1L, BPGM, MND1, SH3BP5, OR7A10, KDELR2, SMIM7, EPSTI1, TGFB1I1, CYP3A7-CYP3A51P, INTS11, NEU3, PASK, WBP11, LEPROT, AIMP1, WWC2, ZC2HC1A, CYP26A1, SAMM50, TMEM41A, KIN, CSTF1, BCL9, UGT2B7, MRPL51, FARP2, DDX46, TUBA3C, PECAM1, SEM1, MNS1, EGR3, RRM2B, REC114, R3HDML, KIF9, PARVB, VAMP5, RFPL2, DAOA, UPP2, SSR3, TCL1B, ARRDC5, OR8K1, NANP, APRT, DNAAF1, LRRFIP1, GYPB, C8orf89, TAAR9, GPD1L, PCDHGB4, PCYOX1, WBP2NL, NAALAD2, GRAMD2B, TRPC7, DARS1, C12orf57, TMC2, ZNF718, CARMIL3, KRTAP1-3, GGPS1, ZNF823, LPCAT3, ALG8, HLA-DQB1, TPO, MADCAM1, RPS16, SMPD4, EVPL, GZMB, IL22, DBNL, KRT74, TIMD4, OR6C4, NUDT6, PLA2G4F, SAAL1, MPRIP, FASTKD2, DAD1, MUC17, DPY19L4, H3C1, CPS1, PRSS1, C6orf52, BEST3, PSG1, ARFGAP1, IFNA13, CCDC107, TM4SF20, CCN6, TMEM223, CATSPERT, PNLIPRP2, FHIP1B, LGALS1, F13B, TMEM68, ANAPC15, MRPL53, LIN9, CFHR3, RIMBP2, BIRC5, APMAP, HEATR6, FASTK, AHSP, LRIT3, TSG101, PTPRQ, ADAMTS16, FUT1, MATN1, CAPN12, RBM22, BLOC1S4, MT4, MTREX, SPATA33, PSEN1, TFAM, RFLNA, ZNF529, APC, CD46, PCTP, MTCH2, GFPT2, KRI1, ATP6AP1, AS3MT, TSPYL6, KLF7, CDC50B, PRDX5, MRPL2, HDGF, EPHA4, TRAF3IP2, HMHB1, CHRNB3, SYT10, CD5L, EIF2AK1, GINS1, NRAP, SHPK, PRSS3, CCDC81, STPG4, BAG5, PARP10, ADAMTS9, PDE3A, HSF2, EARS2, NWD2, KRTAP10-11, ALOX5, XRCC1, OR2W3, GRXCR2, MUC4, IFTAP, SMAP1, CAP1, C1orf56, FCGR3B, TMEM260, PDE4C, KLHL13, PCDHGB2, FGFRL1, OR52N1, ENTPD1, KRTAP22-1, KMT2A, NMBR, ABHD10, CHCHD2, YOD1, RIDA, ATP4B, MIGA2, METTL2B, SNAI1, FRRS1L, IQCC, SNAP47, PRTFDC1, KRT33A, RHOT1, SLC11A2, AKNAD1, RPL10, MUC20, XAB2, ANXA2, SH3YL1, IL40, FAM187B, PRKAB1, SYCN, PES1, HMCN2, ZNF626, C8orf76, UQCR11, RMDN1, INTS10, CWF19L1, HIF1AN, KIRREL2, ACP1, ASPDH, ZNF385B, OR8G5, SGK1, ATP5F1E, LMAN1, HACE1, SYNE2, ARHGAP22, SNRPB, RAB6D, LAIR2, MTHFSD, CLTCL1, EIF3A, OR6A2, TRIM67, RRM2, RBM19, DCAF13, LRRC52, PIP4K2C, ULBP2, C6orf118, PAM16, OR52K2, TBPL1, GARIN1A, MTMR8, NEK2, TMEM259, PDCL2, CASS4, PNLDC1, CLDN5, VPS50, LGALS9C, DMBT1, ZNF772, HNRNPR, MORC1, PXDNL, GAB2, IPPK, SLC31A2, TMEM126B, MVD, ACER3, UGT1A9, WDR24, FUS, OR5A1, FOXL2, OR11G2, OLFM2, ZNF700, CPSF4, POU6F2, DDX10, AKR1C3, USP2, MCAT, ZBED11, NDUFAF5, C12orf43, TMEM87A, ARHGAP33, NAPB, PPP1R21, TAS2R30, ELMO3, PSMB1, QPCT, TCTN2, PTPA, ARPC5, LIN28A, WDR59, CMTM6, OR56B4, DTNB, DUS3L, WDR77, KAT14, GALNT10, NOC3L, CLK4, ERGIC3, TUBA3E, CNTN1, RAD17, MOB3C, STX1A, NAB1, ADA2, RPEL1, ZNF98, TMEM38B, TBCA, TMEM179B, IL31RA, NEDD4, EEF2KMT, PDCD6IP, CST1, SLC12A4, PANK2, MRPL33, ERCC3, STEEP1, MRPS26, OSBPL9, ZNF708, DNAJC12, EXOSC7, SLC30A9, ATAD3B, SNX31, LCN6, LRIT2, SPATA22, HAUS1, ABCC4, CTRB2, TMEM114, TRPA1, SAMD4A, FOXD4, ESS2, ANAPC4, CR1L, DNAI1, RABAC1, OR51E1, ZNF738, GADD45G, CZIB, SERPINB10, SLC25A21, LCTL, MYL12A, SLC3A1, SREBF1, HPS4, COMMD10, SLC6A19, NOLC1, ZSWIM2, FXYD5, TBX4, SLC12A5, FANCF, OOSP2, ZNF14, HHAT, SLC3A2, ATP4A, ENGASE, SRA1, ARL9, TPT1, FAM209B, LYRM7, SNRNP27, PROZ, SLC61A1, MARS2, OR4C45, MYLK2, UBE2W, DEFB121, PGM1, UBFD1, FGFBP2, TIMMDC1, NAPG, U2AF1, LSS, SLC25A2, DDX55, ARRDC2, ZAR1, TCEA2, DOCK7, CYP2J2, AQP12B, FAM133B, RLN2, SHQ1, ZC3H8, MCM7, MSH3, COPA, PTMA, ZNF276, CCDC180, NLRC3, RPS28, ARL14EPL, EDAR, TWF2, CYP2S1, TMEM201, ASH2L, YIPF3, CYP4A11, NR2F2, SLC1A4, AGTRAP, CXorf38, CACNA1D, RPF1, KCTD1, FAT2, SLURP1, BPI, DHFR, DLG3, BICD2, GGT6, POLR2G, PWP2, OBP2B, GAPDH, ETF1, POPDC2, RTKN, BTRC, AK4, SPDYC, NAV3, POLR2J2, ZNF17, PRAME, GRB14, OPRM1, NOMO3, SLC25A4, FDXR, CSKMT, HTR3B, BTBD17, TRAPPC4, TSPAN16, ADAMTS10, OR8U8, TAFA5, APP, ZNF329, GRTP1, TDRD3, NKX6-3, RNF145, C1QTNF9B, IFNA16, ACSF2, TES, ANKRD40CL, TMEM128, BRF2, EPC1, CCDC61, SMAP2, ACRBP, C15orf40, FOXN1, LHFPL5, H2AX, RPL18A, RRP9, SPINT3, CEP126, KRTAP4-1, ITGB6, SLC7A11, NHP2, PDE11A, PDCD1LG2, TEX10, ACTR10, KRTAP4-8, KANSL2, EIF3H, RNF8, C6orf163, LMCD1, OR6K2, CIAPIN1, GNE, PLK2, HTATIP2, RPL36, PIGP, NAA40, MEPE, ENPP6, CASP4, OR4K1, FYRD1, MUC13, NPPC, SLC25A41, RPL8, C5orf47, VHLL, RAPGEF1, SPAG17, CDIN1, PRMT8, PKIB, SIAH3, CCSER1, TGM6, CRIPT, ATP5F1B, TMEM231, LRRC46, CEACAM6, FHOD3, CCDC12, ERLEC1, RPS6KA6, YEATS4, ATG4B, PXK, EFHC1, RASA4B, BCL2L13, LARS1, CATSPERD, FAF2, SAFB2, IL12A, OCEL1, HSPBAP1, CCDC112, DPYSL3, APTX, OR8K5, TFPT, UBXN6, C9orf78, GTPBP2, CKS1B, CACNB2, TRPM7, VILL, MOCOS, PLEKHA5, KCNIP4, RCVRN, MTUS2, ESYT1, LCMT1, C19orf47, CES1, KRTAP19-6, POLR1F, NANOS2, SLC2A2, RENBP, FN3K, CCT2, ABCD3, DDX21, PIGH, COPS3, TPGS1, NINJ1, ACER2, TTC24, TPTE2, SCGB2B2, ARL6IP1, CETN3, HP, MMP27, APOL3, OR51B4, TMPRSS11A, PPP2R5C, PCP4, CCDC14, NAGPA, GK3, CLEC18B, FANCD2OS, CHMP4A, CCNB1, DYNLRB1, OR4C5, RAB17, COLEC10, NUP205, NDUFV2, ENTR1, NOPCHAP1, SLC67A1, PSENEN, KRT5, HEMK2, NAV2, PTTG1, SUCO, RETN, SIGLEC6, NPIPB8, ALG2, MRPL18, SIRPD, SHROOM4, ZNF45, SNAI2, OR2AE1, TFAP4, STAP2, SSNA1, METTL18, JADE2, BICD1, HNRNPA1L2, CD52, ZNF346, IFITM2, NBPF9, CIMIP1, C10orf90, TTLL6, PSAP, PSMA6, KLHDC7B, SLC5A10, CRBN, IL1RN, DDX54, ECM1, OR51S1, LMF1, ACOT6, EID2, OR4Q3, PDCD10, SH2D2A, FCER2, ZNF563, DPYSL4, KRTAP5-10, TP53AIP1, OR5F1, TRIM23, SP100, RAD51AP2, NBPF1, OR1C1, RORC, FRG1, MPZL2, FANCD2, FGD5, KRTAP2-4, CHADL, URM1, CHERP, PARS2, CCNH, CHAD, KIF14, PRAMEF1, VSIG4, PYROXD1, SP7, RTP5, LRPPRC, HBZ, PLVAP, RCC2, TP53I3, A1BG, PRKAG2, METTL26, H1-6, H4C6, CFAP91, KCNH5, DUT, RPGRIP1, SSTR4, ZNF208, SLC6A18, OR13C2, TNFRSF25, C2orf68, OR52H1, EXOC7, VAMP3, RNF166, BHLHA15, COQ5, ARL16, MUC19, MYF5, RAD51C, H4C7, OST4, ELP6, SUMF2, HDGFL2, NFYC, H4C8, NDUFB1, CCL25, MYL1, COA8, MRPL45, MUL1, RABGEF1, PET100, TAS2R5, H3-4, BAGE4, SEZ6L2, MIP, PDE1B, TREML4, MIF4GD, STYXL1, NTMT1, TAGLN2, PHOSPHO2, SCGB2A1, BTN1A1, IL12RB1, POLR3B, H4C11, AFG2B, ECT2, CDH15, POTEC, EPDR1, BRD9, IGFBP6, KLHL7, ECE1, RMP64, PPP1R3C, PDF, COG3, ANAPC11, DHX15, SFR1, KDSR, USP7, SDCBP2, SNCAIP, SPINK4, TIGD2, RSPH6A, CLYBL, FBXO28, FSIP2, PDHX, LILRB2, ZNF367, CCDC192, DAPP1, SLC37A4, LRRC47, PCNX3, CA3, USP17L11, SCN4A, LHX6, PLA2G4E, PRELID2, EREG, ACVR2A, PCYT1B, SPMAP1, ZNF653, MRS2, RRAS, SLC22A17, HIGD1A, ELAVL4, CCDC152, PITPNB, PROK1, PRKAG3, SMC3, CEACAM7, TLN2, FAHD1, CSAD, RTN4IP1, APOH, ERICH6, RNF207, TANC2, ARHGEF7, FRMD1, KRT12, KCNJ13, ACVRL1, RTTN, PDHA2, TUSC1, KRT6C, SGPP1, SMYD4, RPL15, MRI1, FHL1, GAPDHS, XAGE3, AKR1C1, NT5DC1, LIMD1, RIPK4, ABCG1, NOL6, COPG1, OR9G9, OR4C46, SCRT1, HOXA7, MCPH1, SRP9, SLC25A48, OR51V1, TKT, CLDN17, RESP18, KRTAP2-2, IGSF1, PROCA1, FZD8, CLDND1, CHCHD4, NDUFS7, PRDM15, TP63, DOK3, PIP5K1A, CHIT1, CDK7, MPHOSPH6, KCTD14, CLEC4G, TSPAN17, KLF1, WDR88, MOK, LSM8, PLEKHN1, FAIM2, CHMP4C, CHRNE, TUBD1, MSH4, TRPC1, ZNF570, MAP1LC3C, JDP2, KRT31, SLC6A20, POLD1, TM2D3, UFM1, ALOX15, ZNF519, NPS, F2RL1, SMIM20, RAB25, DNASE1L3, SPMAP2, SIGLEC12, LXN, GALNT13, PGM2, FAM180A, UPB1, PNP, SETD2, ASXL2, RGS3, ZNF680, PHTF2, PPAN-P2RY11, IAH1, AQP7, PMF1-BGLAP, DGKD, PDK2, ID1, FAM209A, WFDC5, H2AC1, URI1, SSUH2, GPR25, OR6N2, PRSS22, CEACAM20, UGT1A7, OLFM3, ADH1A, ITGA6, CITED2, IGHMBP2, OR52W1, PSG3, C1QTNF5, NHLH2, CYBA, HOXB7, NAA20, FCHO2, UMPS, SRP19, OR10AG1, PADI1, GRID2IP, SP9, BUD23, FES, FCRL5, RAB36, LAMTOR1, GZMA, LOXHD1, TBCB, MEAF6, SLC6A5, PFKM, ZNF726, WDR26, ZNF766, SLC9A8, TOX4, GABARAPL2, LDB3, LRP6, ERCC6L, CHMP5, SFXN4, KCNJ18, UBE4A, HOXA9, BAIAP2, IFIT3, UBE2V1, DNAJC30, ISCA1, OR11H6, MST1, CETN1, KRT8, CST2, MRPL16, ZNF695, TM2D2, AAMP, HOXB2, DSG3, DDX5, CD302, SIPA1, PCSK1, PWP1, SOD2, H2BC3, VPS45, OBI1, SPA17, SULT4A1, MAD2L1, RTP3, OR10G2, CRABP1, ARHGEF3, CHAC2, OTOA, PPARGC1B, IGFL1, OR5A2, DERL3, COPS4, DDX52, SLC51A, INO80C, OR2T27, SH2B2, PCDHB8, ALG10, RDM1, SLC39A4, CAV1, PDE10A, EXOSC3, DOK4, BZW2, TSPAN13, MPDZ, TALDO1, SOAT2, EXOSC10, OR2T3, SAXO5, XRN2, PGA3, ZMPSTE24, ZNF138, KRTAP12-2, ASTL, KLHL32, TMEM222, RNF38, IFT38, CCDC88C, CFHR4, XYLT2, HOXB6, FAM86B2, MRPS23, CSH2, HSD17B4, IGSF11, ZNF584, PSMB4, NR4A2, IL9, AAGAB, TMIGD2, CH25H, SPDYE3, CAPN8, MRPL30, SPANXC, LZTS2, INTS7, PGAP1, ZSCAN18, PAK1IP1, POLR2L, XCL1, KLC4, KCNH6, CCDC188, COL18A1, MMP1, ALG1L2, CRTC2, MPC1, PLEC, SNURF, PSMG2, NUDT21, SPRYD3, CD2, LY86, MAF, CBR1, KLK12, MLEC, RIC3, CYB5D2, ZNF559-ZNF177, IFITM5, TK1, SCRN1, SCAMP2, SLC17A9, OR10S1, EFCAB7, RANBP2, AKR1B1, ZNF729, MRM1, ATP7B, TEPSIN, KNDC1, CDH10, TNIP2, SH3BP2, TAAR1, ZCCHC17, GCM2, CAMTA2, LYPD5, CLCN1, SULT1A2, RPS23, ATP5PB, SLC25A24, MED28, NPPB, NOP10, LILRA3, PTBP3, PROSER3, ACTR1A, ICAM4, METTL21C, PSME1, GALT, TMA7, PLG, PTCRA, KNSTRN, DNAJC3, PPIB, TYW5, YJU2, ZNF682, GALK2, ORC5, RPL30, IFT22, ERMP1, ARK2C, PRSS16, ELP3, ZNF394, MAGI3, OR10G9, TULP3, REDIC1, TCF4, FGD4, GRIPAP1, TM6SF1, CNKSR1, OR13C9, SPRR3, CKS2, NPSR1, ARFGEF3, OR8A1, P3H1, CRYAB, KCNQ3, CHI3L2, GPN3, INSM2, CEP89, CACNG8, CACTIN, ARHGAP11A, SPATA32, KRTAP4-2, TAGLN3, SMPDL3B, POLG2, SEPHS2, RGPD3, ASB9, OR13C5, DNAJC4, GLRX3, ATP6V1B1, MECP2, EIF4EBP1, CIMIP6, FKBP7, ACOT8, RASSF3, TMPRSS6, STON1, LYRM4, SEC22A, PPP1R8, MOGAT1, SLC7A2, FBXO5, CLN5, NRIP2, LCORL, TRIM49D2, E4F1, SAMD15, OR5T3, OLFML2A, ZNF586, ADGRE2, SZT2, JMJD4, NXNL1, EIF2S2, MUC2, SPDYE4, CA9, DNAH9, C11orf97, ODAM, RSF1, ZP3, NIPSNAP1, MMP20, USH1C, RPUSD3, EXPH5, ZBBX, MT1E, SNX2, TMEM270, TYW2, MYDGF, MUC5B, SLC17A8, LAPTM5, SPINK2, GLB1, FCGRT, PLEKHG5, C20orf202, SELENOM, NUP54, CTSH, ODF1, OR2B11, RAPGEF4, COL9A1, ANKRD18B, UBXN11, CDA, GSG1, CDC14C, ATAD3A, OR11L1, OR5K1, MRPS24, MRM2, DCXR, INKA2, MSI2, GNG10, CDK16, MRPL1, AMACR, GALNT8, DTNA, H2BC1, SNX6, SPNS3, MRPL40, DNAJA4, MT1X, C18orf32, LRRK2, CACNA1F, PHACTR2, RPS15, CDCA7L, LUC7L, DEFB125, RIMOC1, AP1S1, CIMAP1A, ZNF492, FANCA, NECTIN3, SEC14L1, OR10A5, OR4N4, OR4C11, PKD1L2, TTLL2, SPATA4, ENO4, EXOG, FANCL, C19orf18, WIPI1, TERF2IP, PSMC5, THG1L, BRDT, PIN4, TMEM67, TEX261, PNKD, GFAP, ARG1, HYDIN, TMEM278, PHLDA1, C10orf62, PCDHA5, MIA, BRICD5, LACRT, SLC2A12, UTS2, ACTL9, CHURC1-FNTB, H1-5, ZBTB3, FOXD4L1, OR3A2, PLA2G2F, CYB5R1, MYOG, HAT1, TYROBP, DMC1, BNIP2, ATRIP, BTNL8, MICU2, ZMYM2, KCNN3, DAB1, VPS11, RUNX2, GLA, NTMT2, SLC35B2, RPL3, CCDC54, NUP35, GMPR2, VEPH1, RHBG, WBP1L, ABR, CENPK, BMP15, OR51L1, SUCLG2, SIGLECL1, EIF1AX, LCN8, DRC11, RELCH, CYP2B6, ZNF280D, GPR174, SLC39A9, TNFAIP8, STC1, PHLDA2, NOX5, ZBTB6, KALRN, ZNF286A, AIPL1, HSD17B7, RASA4, OR5M1, SLC2A11, COQ2, GTPBP8, SRARP, PPP1CA, NPBWR1, KRTAP12-3, CHRND, DYDC2, KRTAP5-5, CABP5, LINGO4, CCDC110, CA1, MYL12B, EPX, TSPAN7, BSPH1, ADPGK, HSF4, OR1B1, H2AC12, DOLK, CTC1, EIF3I, ABCA2, UACA, CSRP1, ACOT7, CALHM6, VIRMA, REM2, PRR5L, ATE1, DLC1, ZNF57, ESPNL, CTSC, SLC22A3, GLOD5
Column: 12864_2020_7222_MOESM2_ESM.xlsx-STU-Gene
Caption: Detection in Core-promoters” method, we obtained the core promoter sequences from a total of **2**  S2. Variants in each population

Paper: PMC7706239 (part 1 of 6)
